Paper: PMC7806235
Source: Rummagene, which extracts columns of genes from supplementary tables. Genes are given as human symbols even where the study used another organism, and not in the table's order.

Column: ct9-12-e00295-s004.xlsx-Common_Gene-Symbol
Caption: SUPPLEMENTARY MATERIAL
Genes (1243): PLIN4 CHST8 SLC9A9 TMEM35A LAMA4 ANLN ISLR2 HEYL CLEC10A LMOD1 DHH SYPL2 C1QTNF4 LUM TBXA2R RTL5 EVC HSPB6 PRC1 MS4A6A ZNF583 NPAS4 ZNF154 IL1R1 DDR2 S1PR3 PKNOX2 PTHLH CSRP1 MCAM PHLDB2 AXL CYGB CLMP LRRN2 TCEAL5 NKX3-2 F13A1 KCNMA1 NUMBL EID3 KCNA5 ACVRL1 GJA5 SLC45A1 PDE1A ZNF853 CAMK1D GAS1 CLEC2B LY96 C1QTNF2 ZNF793 SVEP1 SYNPO NEXN PCDHGA12 LSP1 COL4A2 AZIN2 KCNB1 PRKD1 FAM110D RUNX1T1 C7 GIMAP4 SAMD4A ADH1B PLPPR4 COL4A3 SMOC2 P3H3 FRRS1L RAD54B PTCH2 IL16 CEP112 ARMCX1 ATL1 PABPC5 AURKA ADAMTSL1 LRRN4CL CYS1 GIMAP8 PECAM1 CD1D TRIP13 CX3CR1 NTN1 SHISAL1 SCN11A GLIS2 FGFR1 ST6GALNAC6 NOG ENOPH1 FAM180A KCNA6 SYT11 RHOQ FAM13C CMTM3 CCL21 EVI2B CALD1 PLXNA4 DAAM2 GFPT2 ISLR DNAJB5 RSPO1 NRIP2 CRISPLD2 JAZF1 CNTNAP1 P2RY14 ENTPD1 RASGRP4 ROR2 INSYN1 KIAA0408 CSF1 PRAM1 RASL12 GIMAP5 ZNF660 RTN1 HMCN1 CLIC4 SCN4B IL3RA TNRC6C ITPR1 HOOK1 PDGFRL SSTR2 TDRD10 LGALS1 KLHL34 SGIP1 BAALC VENTX SHISAL2A LHFPL6 GAS7 FXYD6 ACSM5 MAP7D3 ATP1A2 ZNF569 ENOX1 CSDC2 ADRB3 ADAM19 TUSC3 MOXD1 DLG4 GSPT2 PHOX2A ZNF626 CHODL MAN1C1 STUM DCLK2 NCAM2 AGTR1 RFTN1 IL34 SAMD11 RCBTB2 GSTM5 GPR135 NUDT10 SMARCD3 TICAM2 BARX1 GEM CRIM1 ADRB2 KLRG1 FSTL1 F2R CPEB1 TMEM200B FAM107A PRDM8 NAP1L2 ESR1 CSRP2 TXLNB P2RY12 MYOC RGS9 RGS4 INA ADAMTS1 CCM2L RAB12 EDA2R RERG MDGA1 POMC CTSG MS4A4A ZIK1 MN1 RNF180 SCN1B F8 RBMS1 ECM2 MMP2 PLEKHO2 BCL2 NXPE3 ACSS3 ACTA2 STAT5B IRAG1 TERF2IP THY1 GLIPR1 ADCY2 UBE2T ARHGAP25 DUSP26 USHBP1 ID4 TBC1D2B SRPK1 FZD8 FOXP2 SORCS2 CNOT11 SELENOM CALCRL LRRC4C NNMT EBF4 PPP1R3F CYRIA FOXS1 HDGFL3 FNBP1 CD81 BOC ANKRD35 RGL1 SEPTIN4 METTL24 ZNF582 PRKCB COLQ MRC2 SHANK3 CDC42EP3 PDE2A RAB3IL1 LRRC8C NACAD TLL1 TIMP2 CNRIP1 CHRDL2 SEPTIN5 KIF19 TNS1 KIRREL3 JPH2 TAGLN TRIM61 CADM3 GADD45B CTSO SYT6 CBX6 ALK CCDC184 ST8SIA1 KCNMB1 DOK5 ZWILCH AMPH NR3C1 S1PR1 SCARF2 EHD2 USP44 MCTP1 GPIHBP1 CRHBP MAP1LC3C CFH CNTN1 NLGN4X RAI2 PCBP3 TRO FOXN3 GPR88 STING1 ZNF71 ARMCX2 EML1 ARK2C CCL14 LOC728392 MEOX1 CNGA3 UCHL1 TUBA1A ILK TUBB6 RIN3 POU2F2 GLI2 CILP FAM124A CCR2 RTL8B CA5B THBS3 GPR34 ZNF354C STMN2 SNRPA1 CXCR4 THSD7A SNX29 PCDHB15 STAB1 REM1 PTH1R C1RL LRRC17 IRF2BPL FIGNL1 MMP23B IQSEC3 OLFML3 CYBRD1 GLIPR2 NPR2 MITF ZNF454 ELAVL4 LYL1 ADCY9 PRICKLE1 MYLK DEPP1 VEGFC PEG3 FLT3LG CCN5 EFEMP1 GPM6A CDK14 ATP1B2 TLR7 LDB3 DACT3 SOD3 SERPING1 NKAPL PRSS23 CALHM5 IGFBP5 GRIK5 TSPYL2 NRK MYH11 GSN PDLIM3 CITED2 TTYH2 NUAK1 STON1 NALCN BACH2 ASPA SHANK1 NFATC4 CAMK4 CRYAB RNF150 RORA ZNF135 ZNF25 RNF217 ARHGAP20 BCHE GDF6 CBX7 MSC VIPR2 PRELP RARRES2 PHF21B GPNMB SOX17 KCNE4 JPH4 LY86 HSPB7 LTBP3 PHLDB1 ADD2 NDN ELOVL4 SLC8A1 DIXDC1 DPT GZMK PRUNE2 PTGIR ZCCHC18 COL6A3 BHMT2 LDLRAD4 SLC18A3 RIC3 KCNJ8 INAFM1 PLPP3 COL15A1 MYCT1 KCND1 TIMP1 CYSLTR1 IGF1 ANKDD1A PGM5 CDH11 PALMD ZBTB4 ARMC9 HDX SFRP4 MYL9 TCF21 HEG1 DENND5A GGTA1 NRXN2 RAMP2 SRPX IQSEC1 PABPC4L SPARCL1 PLSCR4 NDFIP2 GFRA2 PNRC1 KLHL4 SPON1 NCALD TMEM108 OLFML2B QKI FOXC2 SEMA3G TCEAL3 TMEM47 HVCN1 ECSCR PARVA FLI1 TIMP3 PODN PLEKHO1 ZNF677 TMEM255A VIP LRCH2 MFRP PHF24 TCF7L1 SSC5D PBX3 POU6F1 PDZRN4 BORA CPXM2 NLGN3 PRRG3 APBB1 FOLR2 MSRB3 VIM DIPK2B ZBTB20 CSF1R PLD4 KANK3 ZNF333 LRRC32 LRRN3 SKI ANKRD34A SH3RF3 ZEB1 CH25H DTX3 SPOCK1 THBS4 DCHS1 GABARAPL1 BACE1 CRTAC1 PYGM ADCYAP1 SNED1 NGFR PRPH2 LAMA2 MYADM PSD PRG4 ADGRL4 EFHD1 COPZ2 ZNF385D EGR2 COL6A2 ADGRA2 CORO2B STARD8 TMEM71 TMCC2 AARD CRYBB1 PDE10A TIPE3 HACD4 JAKMIP2 AMOTL1 EFEMP2 DYNLT5 FBLN7 CACNA1H DACT1 PRND ANKRD55 JAM3 LRFN5 TWIST2 ARHGEF25 THBS1 FBN1 PLP1 MSN CLDN5 NFASC TAFA5 SSPN DNAJC18 COL8A1 NTRK3 PDE3A TMEM273 PRX ZNF521 NRXN1 TTC7B PI16 GHR AEBP1 MAP7 FGD5 LURAP1 ZKSCAN7 ELN FAM13B COX7A1 PIANP PCDH10 FMN2 DYSF FBLN2 TSPAN11 ATP8B4 ABCA9 PHLDA3 LTBP2 MAP6 TGFB3 TRIM9 TMEM130 CAND2 CD300LB FIBIN SYDE1 KATNAL1 GAPT FGD1 RFC3 RSPO3 PCDHGB6 ZFP82 SERPINF1 ARHGAP15 ARHGEF6 TCEA2 GJA4 ANGPTL1 TRPC1 NAV3 GASK1A PRICKLE2 NR2F1 LBH PLCL1 SLC35F1 IGFBP6 KERA SCHIP1 SUSD5 SLC22A17 KIAA1614 ZNF382 DPYSL4 JAM2 FAT3 FZD4 ZMAT3 GNG11 MEIS3 PIP5K1C ZEB2 ARHGAP22 PLPP7 IL6ST ARMH4 MTCL3 CD34 CHRDL1 LGI2 PALM MAP7D1 KLHL38 SFRP1 FILIP1L EPHA6 WWTR1 LTBP1 SEPTIN6 BICC1 RBP5 ARRDC5 MAP1B MRGPRF CASQ2 TLR10 TMEM91 PRDM6 MXRA7 SOX10 BEND6 TSPAN2 PKD2 EFS PCDHB7 PDLIM7 PDZRN3 GGT5 ATP2B4 STK32B ELMO1 SYNC CYP2U1 TGFB1I1 RBM43 ADGRB1 CLIC2 EVC2 ARHGAP24 GREM1 FBXL7 ASB2 SORBS1 MAMLD1 DOK6 SLIT3 GNG7 FKBP7 FGF2 CHST7 PIK3IP1 SHE MTFR2 PPM1F C1R FNDC1 INKA1 ZFHX4 EMCN RAMP3 ZBTB47 TMEM140 DSCAML1 LMO3 LIMS2 GXYLT2 CKS1B RASIP1 PIP4K2A ADA2 CDH5 NMUR1 FGF14 ZNF471 NAP1L3 SLC24A3 SORCS1 VSTM4 EMP3 NXPH3 WBP1L KCNQ5 HSPD1 MAFB SFMBT2 NHLRC4 CREBL2 CPED1 NRXN3 TEK MUSTN1 ADAMTSL3 WIPF1 CMKLR1 MAST4 CDO1 SIGLEC6 ZNF540 CHRD PPM1M NTRK1 AKT3 EVL PTGER3 KCNA2 ADPRH POPDC2 FOXF1 NTNG1 EBF3 P2RY8 TMEM88 GPX7 LDB2 RCSD1 MS4A7 PLXDC2 RUSC2 TXNDC15 CAVIN1 NIBAN1 LZTS1 EBF1 GDF10 VCAM1 HSPB2 EVI2A TMEM59L FAM20C TSPAN9 ZNF362 XKR4 NPR1 KANK2 PPM1K ABCA1 CACNA1C AFAP1 ANK2 BTK MAP3K3 SYNE1 TMTC1 AOC3 ITIH3 PTGIS EHD3 ZBTB16 PRKG1 CTSK GUCY1A1 FLRT2 USP51 PHF1 KLF12 ANGPTL7 FBLN1 PPP1R18 CCDC69 FAM181B SH3BGRL CD99L2 SPART MKX DPYSL3 TNFSF8 CAMK1 RASGRP2 GAB3 SHISA3 GPR183 NLGN2 INMT EMILIN1 TNS2 PAPLN TIE1 RHOB TSC22D3 SSBP2 AP1S2 SETBP1 THSD1 RFTN2 CD1C BEND5 MILR1 COL16A1 TNXB MCC RTL3 FLNC ELK3 GLI3 PCDHGA9 PURG KLF8 PALLD HSP90AB1 CFL2 MRAS ASPN PLXDC1 ST6GALNAC5 AR RASSF2 BEX4 HTR7 NHSL2 MOB3A LAYN NFIC PHYHD1 SH3BP5 CPT1C CCDC80 ABCC9 DLG2 GNB4 LTC4S EPHA3 SV2B PCDH17 ST3GAL3 PGR RGMA ZSCAN23 ITIH5 SNX18 NSMCE3 RUMY2 CNR1 FMO2 NTNG2 GPR162 RNF122 KCNA1 RHEX CNN1 FAM124B LRRK2 ENG CALHM2 RECK CEND1 MAP1A WWC3 RBMS3 FXYD1 OSTM1 COL14A1 ZDHHC15 RNF130 PNMA8A PCOLCE SLFN12L MAGEE1 KIAA1755 PKIG TDRP CD37 PEAK3 MDFIC SERPINE2 FMOD PCDHGA2 HHIPL1 FRMD4A PTPRM FILIP1 MGP P2RX7 CLIP3 KCNIP1 GPX8 ITGA7 EPB41L3 ACKR1 CCR10 PIK3R6 FCRLA CCIN TM6SF1 CD200 TMEM204 MECP2 PCDHGA5 ALDH1A3 TCEAL7 STOM IFFO1 PNMA8B KIRREL1 MAPK6 SCRG1 FGF7 CHST3 CRTC3 DKC1 ABCD2 AOX1 CD22 DOCK11 ZNF843 COLEC12 SMO CAVIN2 ABI3BP CLEC14A C1S ADGRB3 CDK1 BHLHE22 FYN TMEM121 A2M ADAM33 ATP10A ARID5A SNRPN ZFP28 ACTG2 PLA2G5 CNTN2 SGCA CELF2 ESRP1 FHL1 SYNDIG1 PMP22 SYT15 TSHZ3 SFRP2 CYYR1 PDE1B DCLK1 RCAN2 MEOX2 GUCY1B1 SLITRK5 SLC24A4 GPC6 ROBO1 CYP7B1 TAMALIN RHOJ ENPP2 DTX1 ADCY5 FLNA VAMP5 DPEP2 CPZ ATXN1 PLAC9 MFAP5 TSPAN4 DEPDC1 BNC2 VAMP2 ZNF671 MXRA8 ADAM23 TBC1D1 GNL3 GNAI2 NRP1 GPRASP1 MFGE8 MICU3 CXCL12 TMEM100 ARHGEF17 ZNF835 CHST1 UTRN KCTD12 DLC1 GPR155 MAPT CPE SCIMP ECRG4 EID2B CBFA2T3 ANKRD53 SLC8A3 YPEL4 GRIA1 GALNT16 SEMA6B TGFB1 ADORA3 MPPED2 MAPK10 HSPB8 NRROS CD93 GIMAP1 COL8A2 SGCD GIT2 ZNF804A HSPA12B C3 TCF4 LAMP5 PLPP1 EXTL1 GPR146 IGFBP7 FGL2 DHX15 NOVA1 ADARB1 GYPC KLHDC8B KLF17 NREP ANGPTL2 CCDC8 TACR1 MPDZ SV2A SCN2B GLT8D2 RNASE6 GRIK3 PLA2G4C ZNF568 ADAMTS10 ANXA6 PKD1 KLHL5 ANKS1B MEF2C ZNF385B ZNF366 GNAO1 DSEL ARSB ZSCAN18 CTIF TENM4 FZD1 CCDC102A KIF17 BCL6B SUN2 MAP3K12 RADIL PCDHGA3 RFLNB SH2D3C GNG2 IL10RA CNKSR2 MUSK ZNF667 TSHZ2 ATP6V1G2 TOP2A KCTD10 NUDT11 TNFSF12 GIMAP7 ATP8B2 DAB2 TTC28 ITGA9 PALM2AKAP2 COL4A4 MAGEH1 PDGFRB WTIP ANTXR1 CLEC1A SNAP91 ADAP2 RAB23 MAGEL2 TNN TUB GLI1 PCDHGB7 ITM2A IGFBP4 ARHGEF15 CRTAP MMRN2 ERG HIC1 TLN1 ZFPM2 POPDC1 TMEM119 FEZ1 OLFML1 PRMT2 MFAP4 CD1E ANKRD44 CHRNA3 RNLS RORB PCDH9 HTR2A RASSF8 SALL2 PPP2R2B OMD DZIP1 PAK3 RELN SDC3 FBLN5 AKAP12 CCL19 PTGFR SEZ6L WNT9B PHF21A FERMT2 SLIT2 CNPY4 LGI4 MEX3B GJC1 CCN2 ZNF570 PDE7B HOPX ISM1 ZNF208 MEIS1 AFF3 NEXMIF RAB31 TMEM240 LILRA4 RIPOR2 KCNT2 FIGN ITGBL1 LIX1L FAM43B DCN FMNL3 ITPKB SYNPO2 SCN7A FABP4 TCEAL2 CSGALNACT2 NRP2 ZNF423 PLN LDOC1 EDNRA LSAMP MAF PRKAR2B ZCCHC24 DAPK3 CLEC11A PRRT1 PTPN5 KCNN3 HAND2 CARTPT IKZF4 KCNK2 ASTN1 FCGR2B HSD11B1 SRL PEA15 NEFH ABCA6 LPAR4 PDZD4 MFNG CMYA5 LOXL1 ARHGAP31 SELP OGN SLC12A4 FRZB REEP2 NPAS3 BGN RBFOX2 WSCD1 SDC2 GIMAP6 SPSB1 FMO1 NATD1 HTRA3 NECAB1 CYP1B1 MARVELD1 ADGRD1

Column: ct9-12-e00295-s004.xlsx-Upstream_Regulators-Upstream_Regulator
Caption: SUPPLEMENTARY MATERIAL
Genes (105): TP63 GLI1 MYB PFKFB3 CLOCK CCN1 SMAD1 IL5 HIF1A ROR1 SATB1 TGFB2 CCND1 RABL6 TGFB1 TEAD1 COL18A1 ERBB2 SMARCA4 MAPK14 CXCR4 DUSP1 MAFB PRNP MRTFA NFKB2 SMAD4 SATB2 NONO CCN2 OSCAR KDM3A TGM2 MRTFB INHBA CAV1 DNMT3B ERG TBX5 ZNF217 SMAD2 FGF2 PRKCD SPDEF CPXM1 TEAD3 OGA BMP7 DEF6 TP53 PDLIM2 SP1 EPAS1 KDM3B LEF1 NEUROG1 IL13 NRG1 CTSG EZH2 TNF HDAC6 TEAD4 FBN1 TGFBR2 LLGL2 SMAD3 POU2F2 TWIST1 ERBB3 RUNX2 ATG7 TFRC MYOCD AR CTR9 NSUN6 FOXO3 VEGFA NCOR2 NFATC2 FOXA1 MAPK1 RNF31 ITGAV IKZF3 CDH1 CCL2 PRKAA1 REST TEAD2 DPP4 CCN5 BRD2 HIC1 CIP2A WBP2 MED16 PTAFR PELP1 AREG HMOX1 ACTG1 TWIST2 FOXO1

Column: ct9-12-e00295-s003.xlsx-Common_Genes-Symbol
Caption: SUPPLEMENTARY MATERIAL
Genes (1169): MROH7 OSBPL2 LCT TSPO2 KLHL13 MREG LRP3 SLC12A5 TMEM117 KY HYCC1 AVL9 TUBB8 MICAL1 SNRPA TBKBP1 FAM222A ASPNAT FBXO7 MYL4 ATL3 MAPRE1 KLHL41 TNFRSF11B BNIP5 AKAP9 FCGBP AMACR ACOX1 ZNF552 ANKRD37 NOCT SLC25A12 IGF2BP1 KCNN4 APOA2 WNT7B ISX CDK10 MSTO1 TDP2 FOXD3 IFT38 SLCO4A1 CMAS SERPINA10 CYP3A5 SLC46A3 CNPY4 NAP1L4 CDH7 GPATCH1 F2 PRSS8 BDH2 MSANTD3 ZSWIM5 MORF4L1 RBP3 OR1J2 SLC30A10 ZNF564 GLYCTK TEKT3 PECR GGTLC2 KATNAL2 ANKRD30B ZSWIM3 ABCC3 ZCCHC12 ACOT8 SALL4 SULT2A1 PTPRR SAPCD1 PRKAB2 NAALADL1 TRPM6 LIMA1 UGT2B7 FCGRT NANOG NECAB3 PPP1R26 GPAT3 PCK1 NEURL2 HAPLN3 TMEM176A CYP2D6 OTULINL SVOP NUBPL CA7 PID1 RELT MYH7B EFNA1 DYRK2 LRRC19 ZG16 PROCR SLC30A2 AGXT PRTFDC1 IFIH1 BMAL2 CSTL1 PCK2 MBTD1 MAGEA12 DPP10 TLDC2 CA1 GLRA2 RDH16 SLC25A47 NTF3 ARHGEF10L SCARB1 CABP1 SULT4A1 KRT12 SACK1H NHLRC1 CRYBA4 ETV5 SPAM1 WDR76 KISS1 SLC14A2 HSD17B14 LCN12 FAM3B SLC30A1 IER5L GRIN2B SLC17A8 DNMT3A R3HDML OVGP1 ABCG8 CHST5 ST6GALNAC2 EPHB1 GLRX2 THNSL2 NR2C2AP TMT1B SRRM4 NBEAL1 GCNT1 CCDC159 SYT2 PRSS58 MUTYH AKAP4 MESP2 RIN1 SLC28A1 PDE6A DBI GGT7 SLC23A3 PFN4 TMEM213 ZC3H12D SHBG VIPR1 ADM2 TBCA GUCY2C APOA5 BLCAP CYP2J2 AMT TNMD WBP1 TSKS UPK3A ELF4 CCDC122 GPR160 GC TMEM74 PTPRK ANPEP MOGAT3 FAM120A APOB UQCC1 FADS6 CCDC152 FAM47E SLC17A4 LSMEM1 SLC25A45 NUP188 CEACAM16 ZNF771 CLDN9 SLC5A11 PRAP1 TCF19 SPSB2 GABRA2 HNF1A HENMT1 FCAMR GABRE CDHR3 INPP5J VANGL1 PDE4D ZBTB7C MPC2 XTBD1 USH2A ERICH4 PPP2R5E CTAGE1 TPK1 CAMLG SFXN5 LTK SLC35G1 DDC FAM151A HAPLN4 FOXP4 C1GALT1C1L IGFALS LACTB2 POFUT1 HABP2 TMEM176B RRBP1 TRHDE REM2 TMEFF1 KCNH4 DGAT1 BCL2L10 YWHAB SEMA6A ABCG5 GGT1 CDIP1 KLHL33 UTP11 AQP8 STPG4 TMEM150B FBXW5 ZNF32 SPACA4 PKLR UNC93A SPATA2 NEU4 ABRACL GAS2 DUSP7 GYG2 CD8B EGF DUSP10 BBOX1 POMGNT2 SBNO2 ALKAL1 ANKRD33 SLC25A34 CSTF1 SAV1 N4BP2L2 MYH7 UGT1A3 ACVR1B KCNJ4 FERMT1 ZNF285 PDZD7 MGST3 FAM135B EMID1 HSD3B1 ADTRP BAG4 RALGAPA2 GPR158 HSPA4L CATSPER2 TJP2 PLA2G1B GRK7 CIITA GK DHX30 CA3 SLC22A23 ZNF572 NIPSNAP3B PROS1 SLC17A9 PGAM4 RPL37A VTN MS4A10 PNLIPRP2 CFAP44 REG3G GSR SIAH1 PNPLA3 KCNH6 SLC25A16 FGB RBP2 TSPAN32 NDST3 FDX1 RNASEH2A PNRC2 FABP2 SLC25A27 UPB1 RNF32 VPS26C GPR137C RNF115 TSHR AXDND1 LRFN1 PLA2G12B RAB17 FREM1 GBA3 MLXIPL CIZ1 TUBB4A GSTM4 ANKS1B SLC44A3 KCNK10 PAGE4 TMEM109 MAP10 SACK1C ENOSF1 ECHDC2 SNTN OXT SEZ6L2 BCAR3 SMAP1 NRDE2 WDR41 CERK GDF11 SELENBP1 SLC16A5 PAXBP1 STX1A RBBP8NL SST ZNF91 IPO11 PHYH MST1 MOCS3 CAMKV KCNS1 ZNF557 ELAVL1 IGSF22 SLC51A MCOLN3 MSI1 ADD3 BTNL3 ZNF711 NAT2 AKAP7 FKBP3 ABCD4 CHP2 NDUFS8 SLC39A6 CEBPG CA13 CA4 URAD TCEA2 SV2A NOL4L ARHGAP42 DOHH FOXH1 LZTS3 PROC GIPC2 CAMK1 C9 KCNA10 CDX1 FSD1 PGGHG TMEM266 NME8 CADPS CLCN3 PABIR3 EPCAM MYO15B GFI1B SSUH2 RRM2B RASL11A TTYH1 LPIN2 PEG10 REG3A TAS2R38 COL28A1 MAP3K2 SERPINA7 PRCD MTHFD2L G6PC1 INCA1 CCDC17 BHLHE41 OXER1 SCGN HAAO TMEM82 FGF12 ATRNL1 WFDC13 CNTN5 HOXB13 ZC3H12B SPZ1 NIN SLC22A1 CAPN13 CER1 CDH17 DNAAF11 LRRC75B ZNF860 ST3GAL6 PCNX2 PHGR1 WFDC10B PGLYRP4 RELA PSAP UBE2V1 LRRC8A ORM2 ANKRD40CL CNTFR TTLL13 IHH SUSD1 SMIM32 BRINP2 CBLIF ZNF580 NIPAL1 SLC38A11 CEACAM20 ESPN CAPN3 ARRB2 LUZP1 ABCB6 TM4SF5 SNAPC1 EXOC3L4 AGT KRTAP5-10 RNF114 GPC3 HK1 FHL2 CARD9 SLC34A2 MEP1A RAB39B SLC6A7 PLEKHB2 E2F6 ABHD17C MYLIP SLC1A7 ACY1 TLX2 MTRF1 ERH PUS10 TMSB15B AQP10 ABCA5 CIB2 HSD17B3 ACTN1 CSNK1E PGBD1 FBXL12 SLC4A4 ADGRG7 ZNF480 CXXC4 GNA11 EXOSC3 HSD17B11 RBKS EVX1 NIT1 POGLUT2 LMX1A TMIGD1 RETREG1 OTC DEPDC7 GSTA5 FGF23 DHRS11 B3GNT8 RAD23A HECTD3 ZNF185 APOA1 ALG14 LONRF1 ERC2 WNT10B EDIL3 SOAT2 B3GNT4 SLC39A5 DRD4 C1QTNF12 FAM9A DERL2 CUEDC1 ACSL6 RPGRIP1 ATP6V1C2 GRIA4 CYP17A1 BCKDHA TEX14 TNNC2 STK26 GDPD5 HDGFL3 ADRA2B UGT2B10 EML4 MYRF OR10Q1 EMILIN3 CD164 SUMO2 MYO1A AIDA TBC1D32 AIFM3 DNAH12 MCUR1 FMO4 HPCA TRIM67 GPD1 FAM186A ANO9 GABRA4 FUZ SUPT7L DHRS12 MFSD8 CERS1 NR5A2 GOLT1A ZNF189 RAI1 MYCBPAP COX19 ANXA1 SLC4A11 TUBAL3 PAN2 BCO2 PRLR FOXE3 NEUROD1 TM6SF2 KCNN1 SLC2A2 F7 CAMKMT RUNDC3B NCK2 KLKB1 SLC13A2 SEMA6D MYOM3 SLC22A4 PPP1R14D SLC26A1 TBX3 GPR148 SPATA31E1 DHDH HDGFL2 CYP3A4 CYP27A1 RPIA GRAMD2A KRTAP13-2 CCDC85B CHD6 ARSI TTBK1 ANGPTL8 SI UGT1A5 RENBP RFX6 PXMP4 COLGALT1 BRSK2 STPG3 MUC12 KAT14 TNFAIP6 PLEKHA7 C2 RXFP4 RGN FOXO3 CEMP1 HEATR4 DGAT2 MS4A12 CYP2C9 SLC25A24 AGMAT SPATA31C1 LRRIQ4 GLTPD2 KCNJ13 ACAD10 SOWAHA GLOD5 ANO4 GALNT8 TMEM243 PCED1A CYP7A1 DNAH3 LIPC POFUT4 BTNL8 NLRP6 HCN3 GRID2 FCSK ABCA2 FBP2 XPNPEP2 GRB10 CDK18 PLAGL2 CWC25 PRR13 DOK7 TAP1 SCAMP5 SLC71A2 DDX27 KBTBD8 SPHK2 TMEM37 COCH ASPRV1 SCAND3 LPIN3 ENTPD5 FAM217A UGT1A4 FAS GP2 CES4A ZNF675 SCNN1D F11R SLC6A18 CHAF1A OAZ1 TTC14 FAM184A ZNF701 SEC16B COX20 IWS1 TTLL2 TMEM272 ZNF691 SLC6A13 PARD6B SUCLG1 DNAH8 ALDOB FYB2 BICD2 PEPD USP30 TGM3 CEBPA ATP4B CCSER1 PRR18 SPATA25 CLCN2 TGOLN2 NAT8 HDAC3 CADM1 CLPSL1 SLC51B ABCC6 MSH5 LPO PDE11A ASTE1 RNF186 PTPA PMM1 CCNYL1 WFDC12 PPP3CC SMIM24 CIDEB PELO DDB2 CYSLTR2 SLC39A4 KRT81 CEL CYP4F8 CSF1R SLC37A4 SLC9C1 AMN EDN3 OTOF RAB22A CFAP100 TUBG2 APOA4 THRB MTTP SCOC GLS CHST10 MAP2K1 BCAS1 CYP4F2 GLYATL1 AFTPH SLC7A9 NLRP9 NAGS CACNA1I PKDCC SLC5A9 PSMD6 RFX4 EIF6 CCL25 ENPP3 XCL1 MLIP MGLL CNKSR3 SGPP2 CERS5 CCL16 TTC31 GSTA1 NRSN2 PAX4 TM4SF20 HNF4A SLC23A1 MEIOB SCML4 ZNRD2 HPX CTNND1 AGXT2 EFNA3 KCNF1 SSBP3 DAPK2 SNX5 GRAMD2B GLCE STXBP6 PRSS36 CZIB LRRC39 APOBEC1 TAC3 EXTL3 CREB3L3 RARG DAGLA ONECUT2 SLC5A4 CTTNBP2 MORN3 PMEL LRRC75A CLCN5 SULT1A2 NTMT1 SLC29A4 RNF169 ZBED8L AZGP1 SCTR C1QL4 LEAP2 MAP4K3 STX3 NMT2 ZNF827 ACSS2 JUNB RDH12 NEFH KIF5C MS4A15 SIGLEC15 REEP6 ARSL ASIC2 SERPINB1 CYP2C8 GALC BANF2 WFDC10A SLC25A13 ACTA1 STAU1 ST6GAL1 NOX1 GAS2L1 RYR1 RNF146 SH3RF1 ACACB ZC4H2 KRT40 C8G ZBED2 TXLNA ALPI THSD4 DECR2 SGK2 GADD45GIP1 TTR PNPLA1 LRRIQ1 PPOX AKR1C4 SEL1L3 MYBPC3 PLA2G4F TOP1 CNST TAP2 ENPP7 DRC2 UMODL1 OR10AD1 STRADB MGAT4A LGALS2 PLK2 YAE1 APOO USP6 ZNF3 ITPKA MYO7B CPD ABCC2 TINAG CPNE6 SLC24A5 KDM8 DPEP1 COX7B2 PNLIPRP1 ABCB11 HOXC11 SLC6A19 SNTA1 ACTR1A ABCG2 BAMBI PIPOX CFDP1 SCAMP1 HSD3B2 ACOX2 SFMBT2 UNC5C TLX1 SLC17A1 NDUFA11 FBXO27 EPHX2 SAMD5 FRMD3 ACAA2 MPPE1 DRAP1 DEPDC4 KCNJ16 FABP1 A1CF PACSIN1 FCRLB NUDCD2 NRCAM TMCO1 WEE2 CHAD SMAD3 TK2 SLC5A12 MPV17 CRB2 CCL7 MST1R LRIG3 HRG CPA2 LYPD8 BIN1 SHD TMEM74B PIGZ CDX2 TMEM253 DDX31 LRP4 GAL3ST1 PKM GALM SLC3A1 QPRT KLC4 LRRC43 CELA3B PSIP1 TSPAN7 SERPINB5 KIF17 SLC30A3 ENAM ACSS1 ARPP19 MTERF2 OR56B4 AQP7 PMFBP1 GAMT GABRB1 SLC5A6 SIDT1 ZBTB10 ST8SIA3 SAT2 RIPPLY1 PDGFA SLC52A1 ADAT3 FMO5 KRTAP5-4 PDX1 ABCG4 APOC2 MRPL41 CASR MTSS2 RNF121 SIX4 SLC22A7 SUN3 SKIDA1 STARD5 TIAM2 ZNF823 TOMM40L NCOA2 IL17F FXYD7 SLC9A3 TRPV1 PCGF2 MTMR11 COL9A1 VIL1 CGAS BNIP3 RBP4 UTP14C ZNF813 APEH RBMS1 UBE2E1 GPR141 P2RY11 WDR72 FNIP2 ALKAL2 FUOM MYH4 CD274 CASP6 RAG1 CNGB1 EFCAB14 TRAPPC5 PTPRF STIM1 RASSF10 NOL4 BBS10 MDM2 SHROOM1 HSD17B13 TRPV6 CFAP65 DUOXA1 NHERF4 BHLHE40 CFAP91 DNASE1 MFSD6L KRTAP5-9 APOC3 SULT1A1 DNHD1 DSG1 SRP19 CXCL14 AK8 WDR59 ZNF461 CILK1 ZDHHC14 GNAS BAG3 SLC5A5 SLC6A4 EPS8L3 F10 TRIB2 GAPDH OR5M11 NDE1 NEK3 HDHD3 CAPN12 UBE2U PRAC2 MMP20 VPS35 USP37 COP1 F11 NUDT9 RHOA AKR1C8 ZNF513 FRMD1 GSTA2 TG EFCAB5 SLC13A1 ERBB2 TDRD5 TMEM72 GREB1L CLRN3 ETNK2 TBX10 OIT3 COL2A1 LRRC36 CES2 CDHR5 B4GALT6 OBSCN CLDN6 CELF3 SLC26A3 VRTN FAHD1 ZNF793 MRPL58 AFDN TMEM178A SERPINE3 STAG3 PAXX BMP7 PGAP4 SLC25A53 SGSM1 TNFSF15 SPACA6 CRIP3 TUBA1B STEAP1 CCL15 TET1 TMEM177 POP7 TTLL12 CCND1 CAMSAP1 OAT RAB3GAP2 IDNK GDPD2 CNTNAP2 NHSL1 KIF12 APOBEC2 RAD52 ACY3 HOXD13 CNGA1 MOGAT2 PDZK1 EPAS1 LRP12 GUCA2A RTRAF PHYHIPL TFAP4 IFT88 CLDN15 CYP2B6 SLC19A3 STRC

Column: ct9-12-e00295-s003.xlsx-Upstream_Regulators-Upstream_Regulator
Caption: SUPPLEMENTARY MATERIAL
Genes (70): RXRA SNCA NR5A2 NR1H3 SUMO1 EOMES DRD4 NR1H4 NEIL2 RNF31 MTOR PPARG PKM BRAF LY6K RORA TP53 ARNT CDX2 PRMT6 NR0B2 CD44 SUPT16H ID1 NR1I2 EWSR1 NR5A1 NCOA2 UBE2I SUMO2 FOXA2 MMP1 KMT2A APOC3 HNF1A PLD2 FABP2 PROCR MED1 NCOA6 RELA CARHSP1 RAE1 IRF2 MTTP FZR1 SSRP1 BRCA1 PPARA ITGA5 TNIK ISX THRB HNF1B NR1I3 ONECUT1 LRP6 HSP90AB1 HNF4A PIAS1 PRKAA1 ZBTB17 NIBAN2 FOXA3 SIM2 CREB3L3 COL18A1 LY6E GATA6 NR6A1
